Source: Rummagene, which extracts columns of genes from supplementary tables. Genes are given as human symbols even where the study used another organism, and not in the table's order.

Genes (13): CYP3A5 CYP2C19 TPMT CYP2C9 SLCO1B1 CYP2D6 NUDT15 UGT1A1 CYP3A4 DPYD CYP2C8 CYP4F2 CYP2B6
Column: Table4.XLSX-Concordance_Summary-Gene; Table3.XLSX-GeT-RM_vs_PAnno-Supplemental_Table_Differences_in_haplotype_definition_of_PAnno_and_GeT-RM; fphar-14-1008330.nxml--Gene
Caption: Click here for additional data file

Genes (51): G6PD CHRNA5 HLA-C CYP2C8 KIF6 HLA-A VKORC1 RARG CYP3A5 FCGR3A SLC19A1 RYR1 ITPA CYP2C9 ADD1 ABCG2 SLCO1B1 APOE XPNPEP2 CFTR NUDT15 ACE HLA-DPB1 SLC28A3 F5 CYP2A6 IFNL4 HLA-B NAT2 ALDH2 ATIC UGT1A1 TPMT CYP2B6 XRCC1 DPYD CYP4F2 MTHFR CYP3A4 CES1 CACNA1S TNF IFNL3 MT-ND1 UGT1A6 EGFR SCN1A CYP2C19 ADRB2 HLA-DRB1 CYP2D6
Column: Table1.XLSX-Sheet1-Gene
Caption: Click here for additional data file

Genes (5): CYP2C19 CYP2D6 SLCO1B1 CYP3A4 CYP2B6
Column: Table3.XLSX-Renaming_annotation-Gene
Caption: Click here for additional data file

Paper: PMC9909284
